Source: Rummagene, which extracts columns of genes from supplementary tables. Genes are given as human symbols even where the study used another organism, and not in the table's order.

Genes (21): CCL13 CCL17 CCL2 CCL23 CCL25 CCL27 CCL7 CCL8 CXCL10 CXCL11 CXCL12 CXCL13 CXCL5 CXCL9 IL10 IL1B IL2 IL4 IL6 MIF TNF
Column: JOPH2022-5103231.nxml--Abbreviation
Caption: In the current study, the screening kit allowed the analysis of 40 different cytokines (**Table 1**)  Overview of cytokines included in the analysisCCL21CXCL13CCL27CCL11CCL24CCL26CXCL5CX3CL1CXCL6—CXCL1CXCL2CCL1CXCL10CXCL11CXCL8CCL22CCL3CCL15CCL20CCL19CCL2CCL8CCL7CCL13CXCL9CCL23CXCL16CXCL12CCL17CCL25

Genes (30): CCL1 CCL11 CCL13 CCL15 CCL17 CCL19 CCL2 CCL20 CCL21 CCL22 CCL23 CCL24 CCL25 CCL26 CCL27 CCL3 CCL7 CCL8 CX3CL1 CXCL1 CXCL10 CXCL11 CXCL12 CXCL13 CXCL16 CXCL2 CXCL5 CXCL6 CXCL8 CXCL9
Column: JOPH2022-5103231.nxml--Chemokine_name

Paper: PMC9365595
